Paper: PMC3431274
Gene lists read by software from the paper's tables and supplementary files (Rummagene). Names were converted to human gene symbols, whatever the organism studied; row order is not kept.

Column: 1471-2466-12-25.nxml--Gene
Caption: (% predicted) and KCO (% predicted). No significant associations were found (Tables 4 and **5**)  Association of genotype groups with KCO % predicted, in COPD patients with a KCO measurement, using ANOVAVEGFANOS3-VNTRACESLC6A4PTGISNOS3-298EDN1
Genes (6): ACE, EDN1, NOS3, PTGIS, SLC6A4, VEGFA
